Source: Rummagene, which extracts columns of genes from supplementary tables. Genes are given as human symbols even where the study used another organism, and not in the table's order.

Genes (10): DCTPP1, VAT1, PSMC1, FGR, SCRIB, LARP4B, ITFG2, SAE1, SLAMF1, UQCRB
Column: gkt1323.nxml--Gene_name
Caption: **Table 1**  Selection criteria and experimental results of promoters of meAP-1-regulated genes in naïve human B cells and the cell line K562DCTPP1SLAMF1UQCRBSCRIBVAT1SAE1PSMC1f>90ITFG2LARP4BFGR

Paper: PMC3950711
